Paper: PMC12119134
Gene lists read by software from the paper's tables and supplementary files (Rummagene). Names were converted to human gene symbols, whatever the organism studied; row order is not kept.

Column: btaf299_supplementary_data.pdf-3-Gene
Genes (10): AAAS, AKT2, CCR3, CD1C, CD38, ERBB4, PAK4, SHMT2, SLAMF7, WTAP

Column: btaf299_supplementary_data.pdf-5-Gene
Genes (12): ATF2, CCNB1, CDK9, CX3CL1, FOXM1, IGFBP2, MSN, PDPN, SKI, TIMP1, TOP2A, WEE1
